Paper: PMC11320734
Gene lists read by software from the paper's tables and supplementary files (Rummagene). Names were converted to human gene symbols, whatever the organism studied; row order is not kept.

Column: pt4c00269_si_001.pdf-0-Unnamed_0
Genes (8): ABHD12, ABHD6, FAAH, GPR55, MGLL, PTGS2, TRPA1, TRPV1
